Paper: PMC2766392
Gene lists read by software from the paper's tables and supplementary files (Rummagene). Names were converted to human gene symbols, whatever the organism studied; row order is not kept.

Column: 1471-2164-10-476.nxml--Unnamed_5
Caption: of the genes that alter expression in response to androgen do contain AREs (Table **9**)  Genes with confirmed or potential AREs that change expression in response to androgenConventionalB2MNKX3-1KLK3FKBP5NDRG1TMEPAITMPRSS2TPD52Identified by ChIP-ChipBLVRBC19orf48CAPNS1HM13ADAMTS1SOD1Potential based on the sequenceSORDTSC22D1
Genes (7): NME7 PAK2 NUCB2 PCDH11Y GASK1B UGT2B17 PIK3R3

Column: 1471-2164-10-476.nxml--HGNC_Gene_Symbol
Genes (12): PMEPA1 BLVRB NDRG1 TPD52 CAPNS1 NKX3-1 SOD1 HM13 B2M SORD FKBP5 KLK3
